Paper: PMC6116746
Gene lists read by software from the paper's tables and supplementary files (Rummagene). Names were converted to human gene symbols, whatever the organism studied; row order is not kept.

Column: MBT2-11-859-s001.docx-1-Genes
Caption: sequence was 456 bp. The rarefaction curves tended to approach a saturation plateau (Fig. **S1**)  Fig. S1. The rarefaction curves in control group and propionate group. Table S1. Top 30 predominant OTUs. Table S2. The primers sequence  Click here for additional data file
Genes (8): HDAC1, IL6, CXCL2, CXCL1, IL10, IL2, CCL2, IL18
